Paper: PMC5111007
Source: Rummagene, which extracts columns of genes from supplementary tables. Genes are given as human symbols even where the study used another organism, and not in the table's order.

Column: supp_mcs.a001073_Supplementary_Table_1.xlsx-VAAST_results_39010_recessive_c-Gene_Symbol
Caption: Supplemental Material
Genes (44): A2ML1, ARHGEF28, BDP1, BTAF1, DCHS2, DISP1, DNAH10, DNHD1, DOCK6, EPHB6, FAT1, HEATR5A, HELZ2, KCNT2, KRT85, LMOD3, MUC16, MYO1H, MYOCD, NOC3L, PCDHA10, PCNT, PIEZO2, PITRM1, RELA, RIOK2, RP1L1, SAMD15, SEMA4B, SERPINB8, SLC24A1, SVEP1, TPPP2, TRAPPC10, TTC28, TTN, TUBB1, UCP3, WWTR1, XPNPEP3, ZC3H3, ZNF213, ZNF536, ZNF836

Column: supp_mcs.a001073_Supplementary_Table_1.xlsx-VAAST_results_39010_denovo_csv-Gene_Symbol
Caption: Supplemental Material
Genes (820): AADACL4, AAMP, ABCB6, ABCC1, ABCC5, ABCC9, ABCD1, ABCD4, ABHD8, ACAA2, ACHE, ACOT12, ACOT9, ACP2, ACSF2, ACTL7B, ACTN2, ACTR1A, ADAM12, ADAM22, ADAMTS15, ADAMTS20, ADAMTS3, ADAMTS8, ADAMTS9, ADCYAP1, ADGRD2, ADGRF5, ADGRL1, ADK, ADNP2, AHDC1, AIPL1, AKNAD1, ALAS2, ALKBH1, ALMS1, ALOX15, ALOX5AP, ALPI, ALPK3, ALS2CL, AMHR2, AMOT, ANKFY1, ANKH, ANKRD24, ANPEP, APBA1, APBA3, APOLD1, AQP10, ARFGAP3, ARHGAP21, ARHGEF12, ARHGEF4, ARID2, ARK2N, ARL5B, ARMC6, ARSA, ART5, AS3MT, ASB10, ASCC3, ASPDH, ATG3, ATOH8, ATP11A, ATP11C, ATP2B2, ATP8A2, ATP8B1, ATRN, ATRNL1, ATXN7L1, AURKB, AVPR1B, BCAS3, BCAS4, BCL2L12, BDP1, BICRAL, BIRC6, BMAL1, BMP1, BPIFB2, BPIFC, BPTF, BRCA2, BRMS1, BRMS1L, BRS3, BSN, BUD13, C16orf89, C2CD2L, C5AR2, C9orf153, C9orf43, CACNA1E, CACNA1I, CAND2, CAPN5, CAPS2, CASKIN2, CASZ1, CCDC175, CCDC77, CCDC88A, CCNG1, CCNT1, CCT3, CD44, CD6, CD69, CDC42BPB, CDCA7L, CDH3, CDH4, CDK10, CDK12, CELSR1, CEP164, CEPT1, CES3, CGN, CGRRF1, CHD6, CHD8, CHMP7, CLASP2, CLCN6, CLDN7, CLIP1, CLOCK, CLPP, CLSPN, CLTCL1, CLUL1, CMTM8, CNNM1, CNNM2, CNOT3, CNTN4, CNTN5, COA3, COASY, COL12A1, COL17A1, COL4A4, COL4A5, COL6A3, COL6A5, COL8A2, COLGALT1, COLGALT2, CPA1, CPA5, CPXM1, CREBZF, CRTC1, CSMD2, CTNNA3, CUBN, CUL7, CUL9, CUX1, CYB5D2, CYB5R5, CYGB, CYP17A1, CYP26C1, CYTH1, CYTH3, DACT1, DARS1, DBNL, DCAF12L1, DCAKD, DCHS1, DCST2, DEDD2, DENND3, DENND4A, DES, DGLUCY, DHRS13, DHRS7, DHX37, DIP2C, DIPK2B, DIS3L2, DISP3, DIXDC1, DKK1, DLG4, DLX3, DMBX1, DMD, DNAAF3, DNAH10, DNAH2, DNAH3, DNAH6, DNHD1, DOCK2, DOP1B, DPH1, DPH5, DROSHA, DRP2, DSCAM, DSCAML1, DSG3, DST, DTNB, DTYMK, DUSP28, DYNC1H1, DYNC1I1, ECM1, EEF2K, EFCAB6, EGFLAM, EGR4, EIF2B3, EIF4G1, EIF5A, ELFN2, EMILIN1, EML1, EML2, ENO3, EP400, EPB41, EPDR1, EPHB1, EPN1, EPS8L3, ETV3, EXOSC7, EXPH5, EXTL3, EYA2, EZR, F2RL3, FAAH2, FAM120A, FAM180B, FAM47C, FAT1, FAT2, FATE1, FBLN5, FBN1, FBN2, FBN3, FBXL14, FEN1, FER1L6, FGD1, FGD3, FGF5, FGG, FICD, FILIP1, FLG2, FLNA, FLNB, FLNC, FOXN2, FOXR1, FPGS, FRAS1, FRMD7, FRMPD1, FRY, FRZB, FSIP2, FSTL4, FZD10, GABRA2, GABRG2, GAK, GALK1, GANAB, GATM, GBE1, GDF11, GFRA3, GJB4, GJB5, GLG1, GMPPB, GMPS, GNA12, GPKOW, GPN1, GPR135, GPR161, GPR173, GPX2, GRIP1, GRM6, GSX2, GTF2B, GTF3C3, GTPBP3, GUCY1A1, H1-1, H1-7, H4C3, HAUS8, HDAC11, HDGF, HEATR1, HELQ, HERC2, HERPUD1, HMGXB3, HMGXB4, HOXD3, HPS4, HRH1, HTR7, IBSP, ICAM2, IER5, IFI35, IFIH1, IFITM3, IGF2R, IGFBP6, IGSF10, IL17REL, INPP4A, INSC, INSL5, IQCE, IRAG1, IRAK3, IRS1, ISLR, ITGA4, ITGA5, ITGAD, ITGB1BP2, ITGB5, ITPR2, JAK1, JAKMIP1, JAML, KANK1, KAT2B, KCNA5, KCND3, KCNG3, KCNH5, KCNJ10, KCNN4, KCNT1, KDM5C, KEL, KIAA0513, KIAA1614, KIF16B, KIF1A, KIF26B, KIF5B, KIF6, KIFC2, KLHL25, KLHL29, KLHL34, KLHL41, KMT2C, KMT2D, KPNA4, KRT34, KRT8, KRTAP6-2, LAMA5, LAMB2, LAMP3, LARS2, LDB3, LENG8, LGALS3BP, LINGO1, LNX2, LOX, LOXHD1, LPIN1, LRCH4, LRFN1, LRIT2, LRP1, LRP1B, LRP2, LRRC41, LRRC46, LRSAM1, LRTM3, LY9, LYAR, LYSMD1, LZTFL1, LZTR1, MAN2C1, MAOB, MAP1A, MAP3K13, MAP4K3, MATN4, MBNL1, MCAT, MCMBP, MCOLN1, MDGA1, MDN1, ME2, MED12, MED12L, MED26, MED8, MEFV, METTL3, MICAL1, MICAL3, MINAR1, MINDY4, MIPEP, MKS1, MLST8, MON1A, MORN1, MPDZ, MTDH, MTHFD1L, MTHFD2L, MTMR7, MTUS2, MUC16, MUC4, MYBBP1A, MYCBPAP, MYCN, MYH1, MYH14, MYO10, MYO18B, MYO5A, MYO7A, MYOD1, MYOM2, MYORG, N4BP3, NAA25, NAA35, NALF1, NBAS, NCAN, NCKAP1, NCOR1, NDNF, NDUFV3, NEB, NECTIN1, NEK1, NEK9, NEMF, NEMP1, NEUROD2, NF2, NFRKB, NFX1, NHERF2, NIPSNAP2, NLK, NME6, NOLC1, NOP56, NOTCH3, NPHP4, NPTX1, NR1H3, NR2E1, NRL, NSD3, NSUN3, NUDCD1, NUMA1, NUP210L, NUP98, NXF3, NXN, OGFOD1, OIT3, OPA3, OPCML, OR10K2, OR10S1, OR11H4, OR51E2, OR7C2, ORAI1, ORM1, OSBP, OVGP1, OXR1, P2RX5, PACSIN1, PACSIN2, PADI3, PAK3, PAMR1, PANK4, PAPLN, PARP4, PAX7, PCDH19, PCDHB8, PCDHGA7, PCDHGA8, PCDHGC3, PCYOX1L, PDE9A, PDGFC, PDIK1L, PDS5B, PDZRN4, PENK, PER2, PES1, PEX5, PGGHG, PGLYRP4, PHF14, PHF20, PHLDB1, PHRF1, PKD1L1, PLCB2, PLD2, PLD3, PLEC, PLEKHG1, PLEKHG4B, PLXDC1, PLXNA1, PMP22, PNPLA8, POLD1, POLDIP2, POLR2B, POLR2G, POU2F1, POU2F2, PPM1H, PPP6R2, PREX1, PRICKLE3, PRKCE, PRLHR, PRMT2, PRND, PRPF18, PRPF40A, PRR12, PSAT1, PSTPIP1, PTCH1, PTGS2, PTK6, PTPN3, PTPN7, PTPRF, PTPRJ, PWP1, PXDN, PYGB, PYGM, R3HCC1L, RAB27B, RANBP2, RASAL1, RB1CC1, RBL1, RBM19, RBM42, RBMS2, RCAN3, RCBTB1, REC114, REEP6, RELN, REV1, RFWD3, RFX2, RFX7, RFXANK, RGR, RGS7BP, RHOJ, RIN3, RIOK3, RIPOR3, RNF121, RNF220, RNF38, ROBO2, ROCK1, RORC, RPS12, RPS6KA1, RSF1, RTL3, RUFY1, RUNDC3A, RUNX1, RUVBL2, RXFP1, RYR2, RYR3, S1PR1, SAMD10, SAMHD1, SAMM50, SAP130, SARAF, SCARA3, SCN8A, SEC11A, SEC16A, SEC23A, SEMA3F, SERPINA4, SETD1A, SEZ6L, SF3B4, SGSM2, SH2D3C, SH2D6, SHC4, SHE, SHKBP1, SHROOM3, SIPA1L2, SIPA1L3, SKI, SKIDA1, SLAIN2, SLC10A3, SLC12A8, SLC22A4, SLC22A6, SLC22A8, SLC24A4, SLC25A11, SLC25A4, SLC25A45, SLC25A46, SLC29A3, SLC30A4, SLC38A8, SLC43A3, SLC45A2, SLC4A7, SLC52A2, SLC67A2, SLC6A13, SLC6A15, SLC6A3, SLC6A6, SLC8A3, SLC9A4, SLITRK4, SMARCA2, SMARCAL1, SMG5, SMG8, SNU13, SP1, SP2, SPATA20, SPG11, SPHKAP, SPINT1, SPOUT1, SPPL2A, SPRY1, SPTA1, SPTBN2, SRCIN1, SREBF2, SRF, SRGAP1, SRP68, SRPX2, STAB1, STMN4, STT3A, SV2B, SYBU, SYCP2, SYNDIG1L, SYNE1, SYNPO2, TAGAP, TAS2R38, TBC1D8, TBC1D9B, TBL2, TBX10, TECTA, TENM1, TENM2, TENM3, TENM4, TEP1, TESK2, TET2, TFAP2D, THADA, THAP10, THAP4, THAP8, THBS3, THOC2, THSD7A, TIAL1, TIAM2, TIMM50, TMC5, TMEM131, TMEM80, TMPRSS2, TMTC4, TNC, TNFRSF14, TNIK, TNK1, TNRC18, TOE1, TONSL, TOP2B, TOPORS, TP53AIP1, TRAF4, TRHDE, TRIM25, TRIM52, TRIM71, TRIO, TRIP13, TRMT11, TRPM1, TSC2, TSEN2, TSHZ2, TSLIG1, TSNARE1, TTC28, TTLL13, TTN, TUBB4B, TXK, UBA1, UBA7, UBR4, UBR5, UBTD2, UNC80, UNKL, USP10, USP28, USP38, USP54, UTRN, VANGL2, VPS13B, VPS16, VPS25, VSX1, VWA3A, VWCE, WDFY4, WDR6, WDR62, WDR90, WDR93, WSB2, WWP1, XIRP1, YY1, ZBED5, ZBTB16, ZBTB2, ZC3H7B, ZDHHC2, ZFP64, ZFPL1, ZMIZ1, ZMYM2, ZNF324B, ZNF407, ZNF419, ZNF43, ZNF48, ZNF493, ZNF532, ZNF552, ZNF556, ZNF569, ZNF653, ZNF672, ZNF786, ZSWIM8, ZWINT

Column: supp_mcs.a001073_Supplementary_Table_2.xlsx-VAAST_results_39011_recessive_c-Gene_Symbol
Caption: Supplemental Material
Genes (41): A2ML1, ARHGEF28, BDP1, BTAF1, COL22A1, DCHS2, DISP1, DNHD1, DPYD, EPHB6, FAT1, HEATR5A, HELZ2, HMGXB4, KCNT2, KIF17, KRT85, LMOD3, MUC16, MYO1H, MYOCD, NOC3L, PARP14, PCDHA10, PIEZO2, PITRM1, RELA, RP1L1, SAMD15, SEMA4B, SLC24A1, SVEP1, TPPP2, TRAPPC10, TTC28, TTN, WWTR1, XPNPEP3, ZC3H3, ZNF536, ZNF836

Column: supp_mcs.a001073_Supplementary_Table_2.xlsx-VAAST_results_39011_denovo_csv-Gene_Symbol
Caption: Supplemental Material
Genes (828): AADACL4, AAMP, ABCB6, ABCC1, ABCC5, ABCC9, ABCD1, ABCD4, ABHD8, ACAA2, ACHE, ACOT12, ACOT9, ACP2, ACSF2, ACTL7B, ACTN2, ACTR1A, ADAM12, ADAM22, ADAMTS15, ADAMTS20, ADAMTS3, ADAMTS8, ADAMTS9, ADCYAP1, ADGRD2, ADGRF5, ADGRL1, ADK, ADNP2, AHDC1, AIPL1, AKNAD1, ALAS2, ALKBH1, ALMS1, ALOX5AP, ALPI, ALPK3, ALS2CL, AMHR2, AMOT, ANKFY1, ANKH, ANKRD24, ANPEP, APBA1, APBA3, APOLD1, AQP10, ARFGAP3, ARHGAP21, ARHGEF11, ARHGEF12, ARID1A, ARID2, ARK2N, ARL5B, ARMC6, ARSA, ART5, AS3MT, ASB10, ASCC3, ASPDH, ASPHD2, ATG3, ATP11A, ATP11C, ATP1A4, ATP2B2, ATP8A2, ATP8B1, ATRN, ATRNL1, ATXN2L, ATXN7L1, AURKB, AVPR1B, BAZ2A, BCAS3, BCAS4, BCL2L12, BDP1, BICRAL, BIRC6, BMAL1, BMP1, BOC, BPIFB2, BPIFC, BPTF, BRAT1, BRCA2, BRMS1, BRMS1L, BRS3, BSN, BTBD9, BUD13, C16orf89, C2CD2L, C5AR2, C9orf153, C9orf43, CACNA1E, CACNA1I, CAND2, CAPN5, CAPS2, CAPZB, CASKIN2, CASZ1, CCDC175, CCDC77, CCDC88A, CCNG1, CCNT1, CCT3, CD44, CD6, CD69, CDC42BPB, CDCA7L, CDH3, CDH4, CDK10, CDK12, CDK20, CELSR1, CEP104, CEP164, CEPT1, CES3, CGN, CGRRF1, CHD6, CHD8, CHMP7, CHRDL2, CLASP2, CLCN6, CLDN7, CLIP1, CLOCK, CLSPN, CLTCL1, CLUL1, CMTM1, CMTM8, CNNM1, CNNM2, CNOT3, CNTN4, CNTN5, COA3, COASY, COL12A1, COL17A1, COL26A1, COL4A4, COL4A5, COL6A3, COL6A5, COL8A2, COLGALT1, COLGALT2, COQ2, CPA1, CPA5, CPEB3, CPXM1, CREBZF, CRTC1, CSMD2, CTNNA3, CUBN, CUL7, CUL9, CUX1, CYB5D2, CYB5R5, CYGB, CYP17A1, CYP26C1, CYTH1, DACT1, DARS1, DBNL, DCAF12L1, DCAKD, DCHS1, DCST2, DEDD2, DEFA5, DENND3, DENND4A, DES, DGLUCY, DHRS13, DHX29, DHX37, DIP2C, DIPK2B, DIS3L2, DISP3, DIXDC1, DKK1, DLEC1, DLG4, DLX3, DMBX1, DMD, DNAAF3, DNAH10, DNAH2, DNAH3, DNAH6, DNHD1, DOCK2, DOCK9, DOP1B, DPH1, DPH5, DROSHA, DRP2, DSCAM, DSCAML1, DSG3, DST, DTNB, DTYMK, DUSP28, DYNC1H1, DYNC1I1, ECM1, EEF2K, EFCAB6, EGFLAM, EGR4, EIF2B3, EIF4G1, EIF5A, ELFN2, EMILIN1, EML1, EML2, ENO3, EPB41, EPDR1, EPHB1, EPN1, EPS8L3, ETV3, EXOSC7, EXPH5, EXTL3, EYA2, EZR, F2RL3, FAAH2, FAM120A, FAM180B, FAM47C, FAT1, FAT2, FATE1, FBLN5, FBN1, FBN2, FBN3, FBXL14, FEN1, FER1L6, FGD1, FGD3, FGF5, FGG, FICD, FILIP1, FLG2, FLNA, FLNB, FLNC, FOXN2, FOXR1, FPGS, FRAS1, FRMD7, FRMPD1, FRY, FRZB, FSIP2, FSTL4, FZD10, GABRA2, GABRG2, GAK, GALK1, GANAB, GATM, GBE1, GDF11, GFRA3, GJB4, GJB5, GLG1, GMPPB, GNA12, GPKOW, GPN1, GPR135, GPR161, GPR173, GPR179, GPX2, GRIP1, GSX2, GTF2B, GTF3C3, GTPBP3, GUCY1A1, H1-1, H1-7, H2AP, H4C3, HAUS8, HDAC11, HDGF, HEATR1, HELQ, HERC2, HERPUD1, HMGXB3, HMGXB4, HOXD3, HPS4, HRH1, HTR7, IBSP, ICAM2, IER5, IFIH1, IFITM3, IGF2R, IGFBP6, IGHMBP2, IGSF10, IL17REL, INPP4A, INSC, INSL5, IQCE, IRAG1, IRAK3, IRS1, ITGA4, ITGA5, ITGAD, ITGB1BP2, ITGB5, ITPR2, JAK1, JAKMIP1, JAML, KANK1, KAT2B, KCNB1, KCND3, KCNG3, KCNH5, KCNJ10, KCNN4, KCNT1, KDM5C, KEL, KIAA0513, KIAA1614, KIF12, KIF16B, KIF26B, KIF5B, KIF6, KIFC2, KLHL25, KLHL29, KLHL34, KLHL41, KMT2C, KMT2D, KPNA4, KRT34, KRT8, KRTAP6-2, LAMA5, LAMB2, LAMP3, LARS2, LDB3, LENG8, LGALS3BP, LINGO1, LNX2, LOX, LOXHD1, LPIN1, LRCH4, LRFN1, LRIT2, LRP1, LRP1B, LRP2, LRRC41, LRSAM1, LRTM3, LY9, LYAR, LYSMD1, LZTFL1, LZTR1, MAN2C1, MAOB, MAP1A, MAP3K13, MAP4K3, MATN4, MBNL1, MCAT, MCMBP, MCOLN1, MDGA1, MDN1, ME2, MED12, MED12L, MED26, MED8, MEF2C, METTL3, MICAL1, MICAL3, MINAR1, MINDY4, MIPEP, MKS1, MLST8, MON1A, MORN1, MPDZ, MTDH, MTHFD1L, MTHFD2L, MTMR7, MTUS2, MUC16, MUC4, MYBBP1A, MYCBPAP, MYCN, MYH1, MYH14, MYH7B, MYO10, MYO18B, MYO5A, MYO7A, MYOD1, MYOM2, MYORG, MYRIP, N4BP3, NAA25, NAA35, NALF1, NBAS, NCAN, NCKAP1, NCOR1, NDNF, NDUFV3, NEB, NEK1, NEK9, NEMF, NEUROD2, NF2, NFRKB, NFX1, NHERF2, NIPSNAP2, NLK, NLRX1, NME6, NOLC1, NOP56, NOTCH3, NPHP4, NPTX1, NR1H3, NR2E1, NRL, NSD3, NSUN3, NUDCD1, NUMA1, NUP210L, NUP98, NXF3, NXN, OGFOD1, OIT3, OPA3, OPCML, OR10K2, OR10S1, OR51E2, OR7C2, ORM1, OSBP, OVGP1, P2RX5, PACSIN1, PACSIN2, PADI3, PAK3, PAMR1, PANK4, PAPLN, PARP4, PCDH19, PCDHB8, PCDHGA7, PCDHGA8, PCDHGC3, PCNT, PCYOX1L, PDE9A, PDGFC, PDIA2, PDIK1L, PDS5B, PENK, PER2, PES1, PEX5, PGLYRP4, PHF14, PHF20, PHLDB1, PHRF1, PKD1L1, PLCB2, PLD2, PLD3, PLEC, PLEKHG1, PLXDC1, PLXNA1, PMP22, PNMA8A, PNPLA8, POLD1, POLDIP2, POLR2B, POLR2G, POU2F1, POU2F2, PPM1H, PPP2R2C, PPP6R2, PREX1, PRKCD, PRKCE, PRND, PRPF18, PRPF40A, PRR12, PSAT1, PSTPIP1, PTCH1, PTGS2, PTK6, PTPN3, PTPN7, PTPRF, PTPRJ, PWP1, PXDN, PYGB, PYGM, R3HCC1L, RAB27B, RANBP2, RASAL1, RB1CC1, RBL1, RBM19, RBM42, RCAN3, RCBTB1, REC114, REEP6, REV1, RFC4, RFX2, RFX7, RFXANK, RGR, RGS12, RGS7BP, RHOJ, RIN3, RIOK3, RIPOR3, RNF121, RNF220, RNF38, RNF40, ROBO2, ROCK1, RPL32, RPS12, RPS6KA1, RSAD1, RSF1, RTKN, RTL3, RUNDC3A, RUNX1, RUVBL2, RXFP1, RYR2, RYR3, S1PR1, SAMHD1, SAMM50, SAP130, SARAF, SCARA3, SCN8A, SEC11A, SEC16A, SEC23A, SEMA3F, SERPINA4, SETD1A, SEZ6L, SF3B4, SGSM2, SH2D3C, SH2D6, SHC4, SHE, SHKBP1, SHROOM3, SIPA1L2, SIPA1L3, SKI, SKIDA1, SLAIN2, SLC10A3, SLC22A4, SLC22A6, SLC22A8, SLC24A4, SLC25A11, SLC25A4, SLC25A45, SLC25A46, SLC29A3, SLC30A4, SLC38A8, SLC43A3, SLC45A2, SLC4A7, SLC52A2, SLC67A2, SLC6A15, SLC6A3, SLC6A6, SLC8A3, SLC9A4, SLITRK4, SMARCA2, SMARCAL1, SMG5, SMG8, SNU13, SP1, SP2, SPATA20, SPEG, SPHKAP, SPINT1, SPOUT1, SPPL2A, SPRY1, SPTA1, SPTBN2, SRCIN1, SREBF2, SRF, SRGAP1, SRP68, STAB1, STMN4, STT3A, STXBP2, SV2B, SYBU, SYCP2, SYNE1, SYNPO2, TAGAP, TAS2R38, TBC1D8, TBC1D9B, TBL2, TBX10, TECTA, TENM1, TENM2, TENM3, TENM4, TEP1, TESK2, TET2, TFAP2D, THADA, THAP10, THAP4, THAP8, THBS3, THSD7A, TIAL1, TIAM2, TIMM50, TMC5, TMEM131, TMEM14B, TMEM63C, TMEM80, TMPRSS2, TMTC4, TNC, TNFRSF14, TNIK, TNK1, TNRC18, TOE1, TOP2B, TOPORS, TP53AIP1, TRAF4, TRHDE, TRIM25, TRIM52, TRIM71, TRIO, TRIP13, TRMT11, TRPM1, TSC2, TSEN2, TSHZ2, TSLIG1, TSNARE1, TTC28, TTLL13, TTN, TUBB4B, TXK, UBA1, UBA7, UBE2F, UBE2O, UBR4, UBR5, UBTD2, UNC80, UNKL, USP10, USP28, USP38, USP54, UTRN, VANGL2, VPS13B, VPS16, VPS25, VSX1, VWA3A, VWCE, WDFY4, WDR6, WDR62, WDR90, WDR93, WSB2, WWP1, XIRP1, YY1, ZBED4, ZBED5, ZBTB16, ZBTB2, ZC3H7B, ZDHHC2, ZFP64, ZFPL1, ZMIZ1, ZMYM2, ZNF324B, ZNF407, ZNF419, ZNF43, ZNF48, ZNF493, ZNF532, ZNF552, ZNF556, ZNF569, ZNF653, ZNF786, ZNF85, ZSWIM8, ZWINT

Column: supp_mcs.a001073_Supplementary_Table_3.xlsx-VAAST_results_39009_recessive_c-Gene_Symbol
Caption: Supplemental Material
Genes (41): A2ML1, ARHGEF28, BDP1, BTAF1, COL22A1, DCHS2, DNAH10, DNHD1, DPYD, EPHB6, FAT1, HEATR5A, HELZ2, HMGXB4, KCNT2, KRT85, LMOD3, MUC16, MYO1H, MYOCD, NOC3L, PARP14, PCDHA10, PCNT, PIEZO2, PITRM1, RELA, RIOK2, RP1L1, SAMD15, SLC24A1, SRGAP3, TPPP2, TRAPPC10, TTC28, TTN, UCP3, XPNPEP3, ZC3H3, ZNF213, ZNF536

Column: supp_mcs.a001073_Supplementary_Table_3.xlsx-VAAST_results_39009_denovo_csv-Gene_Symbol
Caption: Supplemental Material
Genes (825): AADACL4, AAMP, ABCB6, ABCC1, ABCC5, ABCC9, ABCD1, ABHD8, ACAA2, ACHE, ACOT12, ACOT9, ACP2, ACSF2, ACTL7B, ACTN2, ADAM12, ADAM22, ADAMTS15, ADAMTS20, ADAMTS3, ADAMTS8, ADAMTS9, ADCYAP1, ADGRD2, ADGRF5, ADGRL1, ADK, ADNP2, AHDC1, AKNAD1, ALAS2, ALKBH1, ALMS1, ALOX15, ALOX5AP, ALPI, ALPK3, ALS2CL, AMHR2, AMOT, ANKFY1, ANKH, ANKRD24, ANPEP, APBA1, APBA3, APOLD1, AQP10, ARFGAP3, ARHGAP21, ARHGEF12, ARHGEF4, ARID1A, ARID2, ARK2N, ARL5B, ARMC6, ARSA, ART5, AS3MT, ASB10, ASCC3, ASPDH, ASPHD2, ATG3, ATOH8, ATP11A, ATP11C, ATP1A4, ATP8A2, ATP8B1, ATRN, ATRNL1, ATXN7L1, AURKB, AVPR1B, BAZ2A, BCAS4, BCL2L12, BDP1, BICRAL, BIRC6, BMAL1, BMP1, BOC, BPIFB2, BPIFC, BPTF, BRCA2, BRMS1, BRS3, BSN, BTBD9, BUD13, C16orf89, C2CD2L, C5AR2, C9orf153, C9orf43, CACNA1E, CACNA1I, CAND2, CAPN5, CAPS2, CAPZB, CASKIN2, CASZ1, CCDC175, CCDC77, CCDC88A, CCNG1, CCNT1, CCT3, CD44, CD6, CD69, CDC42BPB, CDCA7L, CDH3, CDH4, CDK10, CDK12, CDK20, CELSR1, CELSR2, CEP104, CEP164, CEPT1, CES3, CGRRF1, CHD6, CHD8, CHRDL2, CLASP2, CLDN7, CLIP1, CLOCK, CLPP, CLSPN, CLTCL1, CLUL1, CMTM1, CMTM8, CNNM1, CNNM2, CNOT3, CNTN4, CNTN5, COA3, COASY, COL12A1, COL17A1, COL26A1, COL4A4, COL4A5, COL6A3, COL6A5, COL8A2, COLGALT1, COLGALT2, COQ2, CPA1, CPA5, CPEB3, CPXM1, CREBZF, CRTC1, CSMD2, CTNNA3, CUBN, CUL7, CUL9, CUX1, CYB5D2, CYB5R5, CYGB, CYP17A1, CYP26C1, CYTH1, CYTH3, DACT1, DARS1, DBNL, DCAF12L1, DCAKD, DCHS1, DCST2, DEDD2, DEFA5, DENND3, DENND4A, DES, DGLUCY, DHRS7, DHX29, DHX37, DIP2C, DIPK2B, DIS3L2, DISP3, DIXDC1, DKK1, DLG4, DLX3, DMBX1, DMD, DNAAF3, DNAH10, DNAH2, DNAH3, DNAH6, DNHD1, DOCK9, DOP1B, DPH1, DPH5, DROSHA, DRP2, DSCAM, DSCAML1, DSG3, DST, DTNB, DTYMK, DUSP28, DYNC1I1, ECM1, EEF2K, EFCAB6, EGFLAM, EGR4, EIF2B3, EIF4G1, EIF5A, ELFN2, EMILIN1, EML1, EML2, ENO3, EP400, EPB41, EPDR1, EPHB1, EPN1, EPS8L3, ESPL1, ETV3, EXOSC7, EXPH5, EXTL3, EYA2, EZR, F2RL3, FAAH2, FAM120A, FAM180B, FAM47C, FASN, FAT1, FAT2, FATE1, FBLN5, FBN1, FBN2, FBN3, FBXL14, FEN1, FER1L6, FGD1, FGD3, FGF5, FGG, FICD, FILIP1, FLG2, FLNA, FLNB, FLNC, FOXN2, FOXR1, FPGS, FRAS1, FRMD7, FRMPD1, FRY, FRZB, FSIP2, FSTL4, FZD10, GABRA2, GABRG2, GAK, GALK1, GANAB, GATB, GATM, GDF11, GFRA3, GJB4, GJB5, GLG1, GMPPB, GMPS, GNA12, GPKOW, GPN1, GPR135, GPR161, GPR173, GRIP1, GRM6, GSX2, GTF2B, GTF3C3, GTPBP3, GUCY1A1, H1-1, H1-7, H2AC17, H4C3, HAUS8, HDAC11, HDGF, HEATR1, HELQ, HERC2, HERPUD1, HK1, HMGXB3, HMGXB4, HOXD3, HRH1, HTR7, IBSP, ICAM2, IER5, IFI35, IFIH1, IFITM3, IGF2R, IGFBP6, IGHMBP2, IGSF10, IL17REL, INSC, INSL5, IQCE, IRAG1, IRAK3, IRS1, ISLR, ITGA4, ITGA5, ITGB1BP2, ITGB5, ITPR2, JAK1, JAKMIP1, JAML, KANK1, KAT2B, KCNA5, KCND3, KCNG3, KCNH5, KCNJ10, KCNN4, KCNT1, KDM5C, KEL, KIAA0513, KIAA1614, KIF16B, KIF1A, KIF26B, KIF5B, KIF6, KIFC2, KLHL25, KLHL29, KLHL34, KLHL41, KMT2C, KMT2D, KPNA4, KRT34, KRT8, KRTAP6-2, LAMA5, LAMB2, LARS2, LDB3, LENG8, LGALS3BP, LINGO1, LNX2, LOX, LOXHD1, LRCH4, LRIT2, LRP1, LRP1B, LRP2, LRRC41, LRRC46, LRSAM1, LRTM3, LY9, LYAR, LYSMD1, LZTFL1, LZTR1, MAN2C1, MAP1A, MAP4K3, MATN4, MBNL1, MCAT, MCMBP, MCOLN1, MCRS1, MDGA1, MDN1, ME2, MED12, MED12L, MED26, MED8, MEF2C, MEFV, METTL3, MICAL1, MICAL3, MINAR1, MINDY4, MIPEP, MKS1, MLST8, MMAA, MON1A, MORN1, MPDZ, MRGPRD, MRPL28, MTHFD1L, MTHFD2L, MTMR7, MTUS2, MUC16, MUC4, MYBBP1A, MYCBPAP, MYCN, MYH1, MYH14, MYH7B, MYO10, MYO18B, MYO5A, MYO7A, MYOD1, MYOM2, MYORG, N4BP3, NAA35, NALF1, NCAN, NCKAP1, NCOR1, NDNF, NDUFV3, NEB, NEK1, NEK9, NEMF, NEUROD2, NF2, NFRKB, NFX1, NHERF2, NIPSNAP2, NLK, NLRX1, NME6, NOP56, NOTCH3, NPHP4, NPTX1, NR1H3, NR2E1, NRL, NSUN3, NUMA1, NUP210L, NUP98, NXF3, NXN, OGFOD1, OIT3, OPA3, OPCML, OR10K2, OR10S1, OR51E2, OR7C2, ORAI1, ORM1, OSBP, OVGP1, OXR1, P2RX5, PACSIN1, PACSIN2, PADI3, PANK4, PAPLN, PARP4, PAX7, PAXBP1, PCDH19, PCDHB8, PCDHGA7, PCDHGA8, PCDHGC3, PCNT, PCYOX1L, PDE9A, PDGFC, PDIA2, PDIK1L, PDS5B, PDZRN4, PER2, PES1, PEX5, PGGHG, PGLYRP4, PHF14, PHF20, PHLDB1, PHRF1, PKD1L1, PLCB2, PLD2, PLD3, PLEC, PLEKHG1, PLEKHG4B, PLXDC1, PLXNA1, PLXNA4, PMP22, PNPLA8, POLD1, POLDIP2, POLR2B, POLR2G, POU2F1, POU2F2, PPM1H, PPP2R2C, PPP6R2, PREX1, PRICKLE3, PRKCD, PRKCE, PRLHR, PRMT2, PRND, PRPF40A, PRR12, PSAT1, PSTPIP1, PTCH1, PTGS2, PTK6, PTPN3, PTPN7, PTPRF, PTPRJ, PWP1, PXDN, PYGM, R3HCC1L, RAB27B, RAD54L, RANBP2, RANGAP1, RASAL1, RB1CC1, RBL1, RBM19, RBM42, RBMS2, RCAN3, RCBTB1, REC114, REEP6, RELN, REV1, RFX2, RFX7, RFXANK, RGR, RGS7BP, RIN3, RIOK3, RIPOR3, RNF121, RNF220, RNF38, RNF40, ROBO2, ROCK1, RORC, RPL32, RPS12, RPS6KA1, RSAD1, RSF1, RTKN, RTL3, RUNDC3A, RUNX1, RUVBL2, RYR2, RYR3, S1PR1, SAMD10, SAMHD1, SAMM50, SARAF, SCARA3, SCN8A, SEC11A, SEC16A, SEC23A, SEC63, SEMA3F, SERPINA4, SETD1A, SEZ6L, SF3B4, SGSM2, SH2D3C, SH2D6, SHC4, SHE, SHKBP1, SHROOM3, SIPA1L2, SIPA1L3, SKI, SKIDA1, SLAIN2, SLC10A3, SLC12A8, SLC22A4, SLC22A6, SLC22A8, SLC24A4, SLC25A11, SLC25A4, SLC25A45, SLC25A46, SLC29A3, SLC30A4, SLC38A8, SLC43A3, SLC45A2, SLC4A7, SLC52A2, SLC67A2, SLC6A13, SLC6A15, SLC6A3, SLC6A6, SLC8A3, SLC9A4, SLITRK4, SMARCA2, SMARCAL1, SMG5, SMG8, SNU13, SP1, SP2, SPATA20, SPEG, SPG11, SPHKAP, SPINT1, SPOUT1, SPPL2A, SPRY1, SPTA1, SPTBN2, SRCIN1, SREBF2, SRF, SRGAP1, SRP68, SRPX2, STAB1, STMN4, STT3A, STXBP2, SV2B, SYBU, SYCP2, SYNDIG1L, SYNE1, SYNPO2, TAGAP, TAS2R38, TBC1D8, TBC1D9B, TBL2, TBX10, TECTA, TENM1, TENM2, TENM3, TENM4, TEP1, TESK2, TET2, TFAP2D, THADA, THAP10, THAP4, THAP8, THBS3, THOC2, THSD7A, TIAL1, TIAM2, TIMM50, TMC5, TMEM131, TMEM14B, TMEM63C, TMEM80, TMPRSS2, TMTC4, TNC, TNFRSF14, TNIK, TNK1, TNRC18, TOE1, TONSL, TOP2B, TOPORS, TP53AIP1, TRAF4, TRHDE, TRIM25, TRIM52, TRIM71, TRIO, TRIP13, TRMT11, TRPM1, TSEN2, TSHZ2, TSLIG1, TSNARE1, TTC28, TTN, TUBB4B, TXK, UBA1, UBA7, UBE2F, UBE2O, UBR4, UBTD2, UNC80, UNKL, USP10, USP28, USP38, USP54, UTRN, VANGL2, VPS13B, VPS16, VSX1, VWA3A, VWCE, WDFY4, WDR6, WDR62, WDR90, WDR93, WSB2, WWP1, XIRP1, YY1, ZBED4, ZBED5, ZBTB16, ZBTB2, ZC3H7B, ZFP64, ZFPL1, ZMIZ1, ZMYM2, ZNF324B, ZNF407, ZNF43, ZNF48, ZNF493, ZNF532, ZNF552, ZNF556, ZNF569, ZNF653, ZNF672, ZNF786, ZNF85, ZSWIM8, ZWINT
